Paper: PMC5253644 (part 2 of 2)
Source: Rummagene, which extracts columns of genes from supplementary tables. Genes are given as human symbols even where the study used another organism, and not in the table's order.

Column: ncomms14109-s3.xlsx-Reprod-Unnamed_2
Caption: Supplementary Data 2List of identified SUMO sites
Genes (820): AASDHPPT, AATF, ABCE1, ABT1, ACIN1, ACTR2, ADAR, ADK, ADNP, ADNP2, ADSL, AKAP17A, AKIRIN1, ALKBH2, ALKBH3, ALKBH5, ALMS1, ALX1, ANGEL2, ANP32E, APEX1, APMAP, ARHGDIA, ARHGEF4, ARID2, ARID3A, ARID4B, ARID5B, ARL14EP, ARMC6, ARPC3, ASCC2, ASNS, ATF4, ATP6V1A, ATRIP, ATRX, AURKB, BARD1, BAZ1A, BAZ1B, BBX, BCAR1, BCAS3, BCL11A, BCL11B, BCLAF1, BCOR, BCORL1, BCR, BEND3, BEND4, BEND5, BHLHE40, BICRA, BLM, BMI1, BMS1, BNC2, BRCA1, BRD1, BRD4, BRD8, BRD9, BRF1, BRIX1, BRMS1L, BRPF3, BYSL, C14orf93, C5orf24, CASP3, CASP5, CASP8AP2, CBS, CBX1, CBX2, CBX3, CBX4, CBX5, CCAR1, CCNL1, CCNT1, CCNT2, CCT3, CCT5, CDC23, CDC25A, CDC45, CDC5L, CDC6, CDC7, CDC73, CDCA4, CDCA7, CDCA7L, CDCA8, CDK1, CDK4, CDK5, CEBPA, CEBPB, CENPC, CENPO, CFAP36, CFAP58, CFL1, CHAF1A, CHD1L, CHD4, CHD8, CHD9, CHEK1, CIZ1, CLK1, CLK3, CLSPN, CMPK1, CMSS1, COG8, COX6B1, CREB3L2, CSNK1A1, CSTF2, CTNNA1, CUX1, CWF19L2, DAXX, DCUN1D4, DDX17, DDX39B, DDX41, DDX47, DDX5, DDX51, DDX52, DDX56, DENND3, DHFR, DHX15, DHX37, DHX40, DHX9, DIMT1, DKC1, DMAP1, DNA2, DNAH14, DNAJC3, DNMT1, DNMT3A, DNMT3B, DNTTIP1, DNTTIP2, DPF1, DPF2, DPF3, DSN1, DSTN, DTL, DUS3L, DUSP1, DUSP11, E2F2, E4F1, EBF3, ECHDC3, EHHADH, EHMT1, EIF3D, EIF3E, EIF3I, EIF3K, EIF4A1, ELF2, ELF4, ELK3, ELOC, EME1, ENO1, EPC2, ERAP2, ERCC3, ERF, ESF1, ESRRA, ESS2, ETV3, ETV6, EXOSC10, EXOSC2, EXOSC9, FAN1, FANCI, FARSA, FBRSL1, FBXL19, FBXL3, FBXO25, FIGNL1, FLNA, FLYWCH1, FOSL2, FOXC1, FOXK2, FOXM1, G2E3, GADD45A, GAPDH, GATAD2A, GATAD2B, GDI2, GINS2, GNE, GNL2, GNL3L, GREB1L, GTF2H3, GTF2I, GTF2IRD1, GTF3C1, GTF3C5, GTPBP4, GZF1, H2AX, H2BC13, H2BC18, H2BC26, H2BC5, H4C1, HAUS7, HDAC1, HDX, HELLS, HIPK1, HIPK2, HJURP, HLTF, HMBOX1, HMCES, HMG20B, HMGN5, HNRNPA0, HNRNPA3, HNRNPAB, HNRNPC, HNRNPF, HNRNPH2, HNRNPL, HNRNPLL, HNRNPM, HNRNPR, HNRNPU, HNRNPUL1, HOMEZ, HOXB9, HP1BP3, HPRT1, HSF1, HSF2, HSPA1A, HSPA5, HSPB1, IER2, IFT57, IK, ILF2, ING3, INTS12, INTS4, INTS9, IP6K2, IRS4, ITGAV, ITGB3BP, JRK, JUN, KAT6A, KAT6B, KDM1A, KDM2B, KDM4A, KDM4B, KDM5A, KDM5B, KDM6B, KHDRBS1, KIAA1586, KIAA1958, KIF4A, KNTC1, KRT18, L3MBTL2, L3MBTL3, LARP7, LCOR, LCORL, LDHB, LENG8, LIN37, LLPH, LMNA, LMNB1, LRIF1, LRRC41, LRRC42, LRRC8B, LTAP1, LTV1, MAB21L2, MACROH2A1, MACROH2A2, MAEA, MAF, MAFB, MAFG, MAFK, MAGI1, MATR3, MBD1, MBIP, MCM10, MCM2, MCM4, MCM7, MCPH1, MDC1, MEAF6, MECOM, MED17, MED6, MED7, MED8, MELK, METTL3, MFAP1, MGA, MID1IP1, MIS18BP1, MKI67, MLLT3, MLST8, MORC3, MORC4, MRPL18, MRPL22, MRPL4, MSANTD2, MSH6, MSL1, MSL2, MSX1, MTF2, MYBL2, MYC, MYL6, MYO1B, MYO9A, MYSM1, N4BP1, N4BP2, N4BP2L2, NAA10, NAA20, NAB1, NACC1, NACC2, NARS1, NAT9, NCAPH2, NDOR1, NDUFB10, NEIL3, NELFA, NET1, NFAT5, NFATC2IP, NFIL3, NFKBIL1, NFRKB, NGDN, NHP2, NIFK, NKAP, NKRF, NOL9, NONO, NOP14, NOP56, NOP58, NOVA2, NPAT, NPM1, NR2C1, NRIP1, NSL1, NSMCE2, NSUN2, NSUN5, NTMT1, NUCLEOLIN, NUMA1, NVL, OGFR, ORC1, P4HA2, PA2G4, PARP1, PBRM1, PCBP2, PCGF1, PCGF2, PCGF3, PCGF6, PCLO, PCNA, PDCD11, PDILT, PELO, PES1, PFDN2, PFDN6, PFN2, PGBD1, PHB1, PHC1, PHF21A, PHF8, PHIP, PIAS1, PIAS2, PIAS3, PIAS4, PKM, PML, PMPCA, PNN, POGK, POLD3, POLE, POLK, POLR1G, POLR2A, POLR2G, POLR3D, POLR3E, POLR3F, POP4, POP7, PPIL4, PPP1CB, PPP2R1B, PPP6C, PRDM15, PRDM16, PRDM2, PRMT2IP, PRP4K, PRPF31, PRPF6, PRR14, PSMA2, PSMA5, PSMB1, PSMB2, PSMC1, PSMC2, PSMC4, PSMD11, PSMD12, PSMD14, PSMD3, PSME3IP1, PTGES3, PUF60, PWWP2A, PXN, PYCR2, PZP, QTRT2, RABGGTB, RACK1, RAD18, RAD51C, RADX, RAI1, RANGAP1, RBAK, RBBP4, RBBP7, RBBP8, RBM12, RBM12B, RBM15B, RBM19, RBM39, RBM4, RBM41, RBM6, RBMX, RCC2, RECQL4, RFC1, RFC3, RFC5, RHOB, RLF, RNASEH2A, RNF111, RNF168, RNF169, RNF2, RNF216, RNF40, RNGTT, RNPEP, RPA2, RPL10, RPL10A, RPL11, RPL13, RPL13A, RPL14, RPL15, RPL18, RPL18A, RPL23, RPL24, RPL26, RPL26L1, RPL3, RPL31, RPL32, RPL34, RPL35A, RPL37A, RPL38, RPL4, RPL5, RPL6, RPL7, RPL7A, RPL7L1, RPL8, RPL9, RPP30, RPS10, RPS11, RPS13, RPS14, RPS15, RPS15A, RPS16, RPS18, RPS19, RPS2, RPS23, RPS24, RPS3, RPS3A, RPS4X, RPS5, RPS6, RPS7, RPS8, RPS9, RREB1, RRP15, RRP9, RSBN1L, RSF1, RSL1D1, RUVBL2, SAE1, SAFB, SAFB2, SAMD13, SAMHD1, SAP130, SAP30, SAP30BP, SART1, SATB2, SCLT1, SCML2, SENP5, SERBP1, SETDB1, SETX, SF3B1, SF3B6, SHMT1, SHROOM3, SIMC1, SKIL, SLC3A2, SLU7, SLX4, SLX4IP, SMARCA1, SMARCA5, SMARCAD1, SMARCC1, SMARCC2, SMARCE1, SMC1A, SMC5, SMC6, SMCHD1, SNIP1, SNRNP40, SNRPD2, SP1, SP3, SPART, SPIDR, SPINDOC, SPRTN, SRBD1, SSRP1, STAT1, STK17A, SUB1, SUGP2, SUMO1, SUMO2, SUMO3, SUPT16H, SUPT20H, SUPT7L, SUZ12, SYMPK, TADA3, TAF5L, TAF7, TAMM41, TARDBP, TBL3, TCEAL9, TCERG1, TCF20, TDG, TDP2, TERF2IP, TET3, TFAP2A, TFAP2C, THAP5, THAP6, THOC1, THOC2, THRAP3, THUMPD2, THYN1, TMPO, TOE1, TOP1, TOP2A, TOP2B, TOPBP1, TOPORS, TP53, TP53BP1, TP73, TPT1, TRIB1, TRIM24, TRIM28, TRIM33, TRIM35, TRIM37, TRIM39, TRPM2, TRPS1, TRRAP, TSEN34, TSLIG1, TSNAX, TSPYL1, TUBB, TXNIP, TXNRD1, TYMS, U2AF1, U2SURP, UBA2, UBE2G2, UBE2I, UBTF, UBXN1, UFD1, UHRF1, UIMC1, USF1, USP1, USP22, USP28, USP37, USP39, USP7, UTP11, UTP14A, UTP18, UTP3, VCP, VHL, VPS50, VRK1, WDR3, WDR36, WDR43, WDR5, WDR6, WDR70, WDR75, WDR77, WIZ, WRN, WRNIP1, WTAP, XBP1, XPC, XRCC1, XRCC5, XRCC6, XRN2, YEATS2, YLPM1, YY1, ZBED4, ZBTB1, ZBTB11, ZBTB2, ZBTB20, ZBTB21, ZBTB25, ZBTB33, ZBTB34, ZBTB38, ZBTB4, ZBTB46, ZBTB8A, ZBTB9, ZC3H11A, ZCCHC12, ZEB2, ZFHX4, ZFP1, ZFP3, ZFP62, ZHX1, ZIC2, ZIC3, ZIC5, ZKSCAN1, ZKSCAN3, ZKSCAN5, ZMYM1, ZMYM2, ZMYM4, ZMYM5, ZMYND11, ZNF100, ZNF106, ZNF107, ZNF12, ZNF143, ZNF148, ZNF165, ZNF180, ZNF189, ZNF195, ZNF24, ZNF250, ZNF253, ZNF263, ZNF280C, ZNF281, ZNF282, ZNF296, ZNF318, ZNF319, ZNF35, ZNF354A, ZNF362, ZNF397, ZNF398, ZNF423, ZNF444, ZNF445, ZNF451, ZNF460, ZNF462, ZNF483, ZNF496, ZNF516, ZNF518A, ZNF521, ZNF555, ZNF567, ZNF570, ZNF618, ZNF624, ZNF644, ZNF646, ZNF655, ZNF687, ZNF7, ZNF724, ZNF74, ZNF800, ZNF81, ZNF827, ZNHIT6, ZSCAN23, ZSCAN25, ZSCAN31, ZUP1, ZXDC, ZZZ3

Column: ncomms14109-s3.xlsx-Kinetic-Unnamed_2
Caption: Supplementary Data 2List of identified SUMO sites
Genes (872): AAAS, ABCE1, ACIN1, ACTR2, ADAR, ADNP, ADNP2, ADSL, AFF4, AIMP1, AKAP17A, AKIRIN1, ALAS1, ALKBH2, ALX1, ANAPC4, ANAPC5, ANP32E, ANXA5, AP3M1, APEX1, APMAP, APP, ARHGAP24, ARHGDIA, ARHGEF2, ARHGEF4, ARID3A, ARID4B, ARID5B, ARL14EP, ARMC6, ARPC3, ASNS, ATF3, ATF4, ATN1, ATRX, AURKB, B3GAT2, BARD1, BAZ1A, BAZ1B, BAZ2A, BCAS3, BCL11A, BCL11B, BCL7A, BCLAF1, BCOR, BCORL1, BEND3, BEND4, BHLHE40, BICRA, BLM, BMS1, BNC2, BOLA2, BOP1, BRAT1, BRCA1, BRD1, BRD4, BRD8, BRD9, BRIX1, BRMS1L, BRPF1, BRPF3, BSG, BYSL, C14orf93, C3, C5orf24, CACTIN, CAPN15, CASP3, CASZ1, CBS, CBX1, CBX2, CBX3, CBX4, CBX5, CCAR1, CCHCR1, CCNT1, CCNT2, CCT5, CCT8, CDC20, CDC23, CDC42BPA, CDC45, CDC7, CDC73, CDCA2, CDCA4, CDCA7, CDCA8, CDK1, CDK5, CDK9, CEBPA, CEBPB, CENPB, CENPC, CENPO, CENPV, CEP95, CFAP36, CFAP44, CFAP58, CHAF1A, CHAMP1, CHD4, CHD9, CIAO1, CLIP3, CLK1, CLSPN, COG8, COX6B1, CREB3L2, CRH, CSNK1A1, CSNK2B, CSTF2, CUX1, CWF19L2, DAXX, DCAF13, DCLRE1A, DCUN1D4, DDX11, DDX17, DDX24, DDX39A, DDX39B, DDX41, DDX5, DDX51, DDX52, DDX59, DHFR, DHX15, DHX40, DIS3, DKC1, DMAP1, DNA2, DNAAF10, DNAH14, DNMT1, DNMT3A, DNMT3B, DPF1, DPF2, DPF3, DPY30, DRG1, DSN1, DTL, DUS3L, DUSP1, DUSP11, DYNC2H1, DYNLL1, E2F2, E4F1, EBF3, EBF4, EBNA1BP2, EFR3A, EFTUD2, EHD3, EHMT1, EHMT2, EIF3D, EIF3I, EIF3K, EIF4A1, ELF2, ELF4, ELK3, ELOC, EME1, EMG1, EML4, ENO1, ENTR1, EPC2, ERF, ERH, ESF1, ESRRA, ETV3, ETV6, EXOSC10, EXOSC2, EXOSC9, FAM50A, FANCI, FANCL, FARSA, FBL, FBRSL1, FBXL19, FBXO28, FIGNL1, FIP1L1, FLYWCH1, FOS, FOSL2, FOXC1, FOXK2, FOXM1, FOXP4, FUBP3, FYTTD1, GABPB2, GADD45A, GAPDH, GART, GATAD2A, GATAD2B, GFI1, GINS2, GLUL, GNE, GNL3L, GPATCH8, GREB1L, GRK6, GSE1, GTF2B, GTF2H3, GTF2I, GTF2IRD1, GTF3C1, GTF3C2, GTPBP4, GXYLT2, H1-4, H2AX, H2BC13, H2BC18, H2BC26, H2BC5, H4C1, HDAC1, HDAC2, HDGF, HDGFL2, HELLS, HIPK1, HJURP, HMBOX1, HMCES, HMG20B, HMGN5, HMGXB3, HNRNPA0, HNRNPA2B1, HNRNPA3, HNRNPC, HNRNPD, HNRNPF, HNRNPH1, HNRNPK, HNRNPLL, HNRNPM, HNRNPR, HNRNPU, HNRNPUL1, HOMEZ, HOXA9, HOXB9, HP1BP3, HPRT1, HSF1, HSF2, HSPA1A, HSPA5, HSPA8, HSPB1, IER2, IFNE, IFT57, IK, ILF2, ING3, INTS10, INTS12, INTS4, INTS9, IRS4, ITGB3BP, JADE1, JUN, KAT2A, KAT6B, KAT7, KDM1A, KDM2B, KDM4A, KDM4B, KDM4C, KDM5B, KHDRBS1, KIAA1586, KIAA1958, KIF14, KIF23, KLF3, KLHL27, KMT5B, KPLCE, KPNA2, L3MBTL2, L3MBTL3, LCOR, LDB1, LDHA, LDHB, LENG8, LIN37, LMNA, LMNB1, LMNB2, LRIF1, LRRC41, LRRC42, LRRC8B, LSM4, LTAP1, LTV1, MACF1, MACROH2A1, MACROH2A2, MAD1L1, MAF, MAFB, MAFG, MAFK, MATR3, MBD1, MBIP, MC2R, MCM10, MCM2, MCM4, MCM7, MCM9, MCPH1, MDC1, MEAF6, MECOM, MED1, MED12, MED27, MED4, MED6, MED7, MED8, MELK, METTL3, MFAP1, MGA, MID1IP1, MIF, MIS18BP1, MKI67, MLLT3, MLST8, MNS1, MORC2, MORC3, MORC4, MPHOSPH10, MRE11, MRM2, MRPL4, MRPS10, MRPS26, MSANTD4, MSH3, MSH6, MSL2, MSX1, MTA2, MTBP, MTF2, MYBL2, MYC, MYLK, MYO1B, MYOM2, MYSM1, NAA10, NAA20, NAB1, NACC1, NAE1, NASP, NCOR1, NDUFB10, NEIL3, NEK10, NELFA, NET1, NFAT5, NFATC2IP, NFIL3, NFRKB, NHP2, NKAP, NKRF, NKTR, NOL6, NOL9, NONO, NOP56, NOP58, NOVA1, NOVA2, NPAS1, NPAT, NPM1, NPRL2, NR2C1, NRIP1, NSMCE2, NSUN2, NTMT1, NUCLEOLIN, NUMA1, NUP153, NXF1, OIP5, ONECUT2, OR4D1, ORC1, ORC2, PABIR1, PACRG, PARP1, PBRM1, PCBP2, PCF11, PCGF1, PCGF3, PCGF6, PCMT1, PCNA, PDS5B, PELO, PES1, PFDN2, PFDN6, PFKM, PGBD1, PHC2, PHF21A, PHF6, PHF8, PHIP, PIAS1, PIAS2, PIAS3, PIAS4, PIM3, PKM, PLCH1, PLK1, PLPPR3, PML, PMPCA, PNN, POGK, POLA2, POLD3, POLR1G, POLR2A, POLR3D, POLR3E, POLR3F, POP4, POP7, PPHLN1, PPIL4, PPP2R1B, PRDM10, PRDM15, PRDM16, PRDM2, PRDX1, PRMT2IP, PRP4K, PRPF3, PRPF6, PSMA3, PSMB2, PSMC1, PSMC2, PSMD11, PSMD12, PSMD14, PSMD3, PSMD4, PSMD8, PSME3, PTBP2, PTGES3, PTMA, PUF60, PWWP2A, QTRT2, RABGGTB, RACK1, RAD18, RAD21, RAD51C, RAD54L2, RADX, RAI1, RALY, RANGAP1, RBBP4, RBBP7, RBBP8, RBM12, RBM12B, RBM15B, RBM19, RBM39, RBM4, RBM6, RBMX, RCC1, RCC2, RFX2, RHOB, RLF, RNF111, RNF169, RNF2, RNF216, RNF220, RNF40, RNGTT, RNPEP, RPL10, RPL10A, RPL11, RPL13, RPL14, RPL15, RPL18, RPL18A, RPL24, RPL26, RPL3, RPL37A, RPL38, RPL5, RPL7A, RPL7L1, RPP30, RPS11, RPS14, RPS15, RPS15A, RPS16, RPS18, RPS23, RPS24, RPS3, RPS3A, RPS4X, RPS5, RPS7, RPS9, RREB1, RRP1B, RRP7A, RRP9, RRS1, RSBN1, RSBN1L, RSF1, RSL1D1, RSL24D1, RTEL1, RTF1, RUVBL1, RUVBL2, SAE1, SAFB, SAFB2, SALL3, SAMD11, SAMHD1, SAP130, SAP30, SAP30BP, SAP30L, SARNP, SART1, SATB2, SCML2, SEL1L2, SETDB1, SETX, SF3A1, SF3A2, SF3B1, SF3B6, SFPQ, SH3GLB1, SHMT1, SIMC1, SIN3A, SIRT1, SIX4, SKIL, SKP2, SLBP, SLC3A2, SLX4, SLX4IP, SMAD4, SMARCA4, SMARCA5, SMARCAD1, SMARCB1, SMARCC1, SMARCC2, SMARCD2, SMARCE1, SMC1A, SMC5, SMC6, SMCHD1, SNIP1, SNRNP200, SNRNP40, SNRPE, SNX3, SNX5, SOD1, SP1, SP3, SPATA24, SPEF2, SPEN, SPINDOC, SPRTN, SRBD1, SSRP1, STAMBP, STAT1, STIP1, SUCLA2, SUDS3, SULF1, SUMO1, SUMO2, SUMO3, SUPT16H, SUPT3H, SUZ12, SYMPK, TADA3, TAF3, TAF5, TAF6, TAMM41, TARS1, TCEAL9, TCERG1, TCF20, TDG, TDP2, TDRD15, TERF2IP, TET3, TFAP2A, TFAP2C, TFAP4, TFCP2L1, THAP5, THAP6, THOC1, THOC2, THOC3, THOC5, THRAP3, THUMPD2, TMEM168, TOE1, TOP1, TOP2A, TOP2B, TOPORS, TP53, TP53BP1, TP73, TRAF3IP3, TRAIP, TRIM24, TRIM27, TRIM28, TRIM32, TRIM33, TRIM35, TRIM37, TRIM41, TRMT112, TRPS1, TRRAP, TSEN34, TSNAX, TSPYL1, TTK, TXN, TXNIP, TXNRD1, TYMS, UBA2, UBE2I, UBE2O, UBTF, UBXN1, UBXN7, UFD1, UHRF1, UIMC1, USF1, USP1, USP22, USP28, USP37, USP39, USP7, UTP11, UTP14A, UTP18, UTP25, UTP3, UTP4, VCP, VHL, VIM, VPS50, VPS72, VRK1, WDHD1, WDR3, WDR36, WDR43, WDR5, WDR6, WDR64, WDR74, WDR75, WDR77, WIZ, WRN, WRNIP1, WT1, XBP1, XPC, XRCC1, XRCC5, XRCC6, XRN2, YEATS2, YWHAE, YY1, ZBTB1, ZBTB10, ZBTB12, ZBTB2, ZBTB20, ZBTB21, ZBTB25, ZBTB33, ZBTB34, ZBTB38, ZBTB4, ZBTB43, ZBTB44, ZBTB46, ZBTB7A, ZBTB8A, ZBTB9, ZC3H11A, ZCCHC12, ZEB1, ZEB2, ZFP1, ZFP62, ZFP69B, ZFPM1, ZIC2, ZIC3, ZKSCAN2, ZKSCAN3, ZMYM1, ZMYM2, ZMYM3, ZMYM4, ZMYM6, ZMYND11, ZMYND8, ZNF106, ZNF12, ZNF148, ZNF180, ZNF189, ZNF195, ZNF202, ZNF24, ZNF250, ZNF263, ZNF280C, ZNF280D, ZNF296, ZNF318, ZNF319, ZNF35, ZNF354A, ZNF354B, ZNF362, ZNF394, ZNF397, ZNF398, ZNF444, ZNF445, ZNF451, ZNF462, ZNF48, ZNF483, ZNF496, ZNF507, ZNF516, ZNF518A, ZNF521, ZNF567, ZNF592, ZNF609, ZNF618, ZNF621, ZNF629, ZNF644, ZNF646, ZNF664, ZNF711, ZNF724, ZNF746, ZNF770, ZNF784, ZNF800, ZNF827, ZNHIT6, ZSCAN23, ZSCAN25, ZSCAN26, ZSCAN31, ZZZ3

Column: ncomms14109-s5.xlsx-Identified_SUMO_Sites-Gene_Name
Caption: Supplementary Data 4Identification and Quantification summary for the MG132 kinetic
Genes (873): AAAS, ABCE1, ACIN1, ACTR2, ADAR, ADNP, ADNP2, ADSL, AFF4, AIMP1, AKAP17A, AKIRIN1, ALAS1, ALKBH2, ALX1, ANAPC4, ANAPC5, ANP32E, ANXA5, AP3M1, APEX1, APMAP, APP, ARHGAP24, ARHGDIA, ARHGEF2, ARHGEF4, ARID3A, ARID4B, ARID5B, ARL14EP, ARMC6, ARPC3, ASNS, ATF3, ATF4, ATN1, ATRX, AURKB, B3GAT2, BARD1, BAZ1A, BAZ1B, BAZ2A, BCAS3, BCL11A, BCL11B, BCL7A, BCLAF1, BCOR, BCORL1, BEND3, BEND4, BHLHE40, BICRA, BLM, BMS1, BNC2, BOLA2, BOP1, BRAT1, BRCA1, BRD1, BRD4, BRD8, BRD9, BRIX1, BRMS1L, BRPF1, BRPF3, BSG, BYSL, C14orf93, C3, C5orf24, CACTIN, CAPN15, CASP3, CASZ1, CBS, CBX1, CBX2, CBX3, CBX4, CBX5, CCAR1, CCHCR1, CCNT1, CCNT2, CCT5, CCT8, CDC20, CDC23, CDC42BPA, CDC45, CDC7, CDC73, CDCA2, CDCA4, CDCA7, CDCA8, CDK1, CDK5, CDK9, CEBPA, CEBPB, CENPB, CENPC, CENPO, CENPV, CEP95, CFAP36, CFAP44, CFAP58, CHAF1A, CHAMP1, CHD4, CHD9, CIAO1, CLIP3, CLK1, CLSPN, COG8, COX6B1, CREB3L2, CRH, CSNK1A1, CSNK2B, CSTF2, CUX1, CWF19L2, DAXX, DCAF13, DCLRE1A, DCUN1D4, DDX11, DDX17, DDX24, DDX39A, DDX39B, DDX41, DDX5, DDX51, DDX52, DDX59, DHFR, DHX15, DHX40, DIS3, DKC1, DMAP1, DNA2, DNAAF10, DNAH14, DNMT1, DNMT3A, DNMT3B, DPF1, DPF2, DPF3, DPY30, DRG1, DSN1, DTL, DUS3L, DUSP1, DUSP11, DYNC2H1, DYNLL1, E2F2, E4F1, EBF3, EBF4, EBNA1BP2, EFR3A, EFTUD2, EHD3, EHMT1, EHMT2, EIF3D, EIF3I, EIF3K, EIF4A1, ELF2, ELF4, ELK3, ELOC, EME1, EMG1, EML4, ENO1, ENTR1, EPC2, ERF, ERH, ESF1, ESRRA, ETV3, ETV6, EXOSC10, EXOSC2, EXOSC9, FAM50A, FANCI, FANCL, FARSA, FBL, FBRSL1, FBXL19, FBXO28, FIGNL1, FIP1L1, FLYWCH1, FOS, FOSL2, FOXC1, FOXK2, FOXM1, FOXP4, FUBP3, FYTTD1, GABPB2, GADD45A, GAPDH, GART, GATAD2A, GATAD2B, GFI1, GINS2, GLUL, GNE, GNL3L, GPATCH8, GREB1L, GRK6, GSE1, GTF2B, GTF2H3, GTF2I, GTF2IRD1, GTF3C1, GTF3C2, GTPBP4, GXYLT2, H1-4, H2AX, H2BC13, H2BC18, H2BC26, H2BC5, H4C1, HDAC1, HDAC2, HDGF, HDGFL2, HELLS, HIPK1, HJURP, HMBOX1, HMCES, HMG20B, HMGN5, HMGXB3, HNRNPA0, HNRNPA2B1, HNRNPA3, HNRNPC, HNRNPD, HNRNPF, HNRNPH1, HNRNPK, HNRNPLL, HNRNPM, HNRNPR, HNRNPU, HNRNPUL1, HOMEZ, HOXA9, HOXB9, HP1BP3, HPRT1, HSF1, HSF2, HSPA1A, HSPA5, HSPA8, HSPB1, IER2, IFNE, IFT57, IK, ILF2, ING3, INTS10, INTS12, INTS4, INTS9, IRS4, ITGB3BP, JADE1, JUN, KAT2A, KAT6B, KAT7, KDM1A, KDM2B, KDM4A, KDM4B, KDM4C, KDM5B, KHDRBS1, KIAA1586, KIAA1958, KIF14, KIF23, KLF3, KLHL27, KMT5B, KPLCE, KPNA2, L3MBTL2, L3MBTL3, LCOR, LDB1, LDHA, LDHB, LENG8, LIN37, LMNA, LMNB1, LMNB2, LRIF1, LRRC41, LRRC42, LRRC8B, LSM4, LTAP1, LTV1, MACF1, MACROH2A1, MACROH2A2, MAD1L1, MAF, MAFB, MAFG, MAFK, MATR3, MBD1, MBIP, MC2R, MCM10, MCM2, MCM4, MCM7, MCM9, MCPH1, MDC1, MEAF6, MECOM, MED1, MED12, MED27, MED4, MED6, MED7, MED8, MELK, METTL3, MFAP1, MGA, MID1IP1, MIF, MIS18BP1, MKI67, MLLT3, MLST8, MNS1, MORC2, MORC3, MORC4, MPHOSPH10, MRE11, MRM2, MRPL4, MRPS10, MRPS26, MSANTD4, MSH3, MSH6, MSL2, MSX1, MTA2, MTBP, MTF2, MYBL2, MYC, MYLK, MYO1B, MYOM2, MYSM1, NAA10, NAA20, NAB1, NACC1, NAE1, NASP, NCOR1, NDUFB10, NEIL3, NEK10, NELFA, NET1, NFAT5, NFATC2IP, NFIL3, NFRKB, NHP2, NKAP, NKRF, NKTR, NOL6, NOL9, NONO, NOP56, NOP58, NOVA1, NOVA2, NPAS1, NPAT, NPM1, NPRL2, NR2C1, NRIP1, NSMCE2, NSUN2, NTMT1, NUCLEOLIN, NUMA1, NUP153, NXF1, OIP5, ONECUT2, OR4D1, ORC1, ORC2, PABIR1, PACRG, PARP1, PBRM1, PCBP2, PCF11, PCGF1, PCGF3, PCGF6, PCMT1, PCNA, PDS5B, PELO, PES1, PFDN2, PFDN6, PFKM, PGBD1, PHC2, PHF21A, PHF6, PHF8, PHIP, PIAS1, PIAS2, PIAS3, PIAS4, PIM3, PKM, PLCH1, PLK1, PLPPR3, PML, PMPCA, PNN, POGK, POLA2, POLD3, POLR1G, POLR2A, POLR3D, POLR3E, POLR3F, POP4, POP7, PPHLN1, PPIL4, PPP2R1B, PRDM10, PRDM15, PRDM16, PRDM2, PRDX1, PRMT2IP, PRP4K, PRPF3, PRPF6, PSMA3, PSMB2, PSMC1, PSMC2, PSMD11, PSMD12, PSMD14, PSMD3, PSMD4, PSMD8, PSME3, PTBP2, PTGES3, PTMA, PUF60, PWWP2A, QTRT2, RABGGTB, RACK1, RAD18, RAD21, RAD51C, RAD54L2, RADX, RAI1, RALY, RANGAP1, RBBP4, RBBP7, RBBP8, RBM12, RBM12B, RBM15B, RBM19, RBM39, RBM4, RBM6, RBMX, RCC1, RCC2, RFX2, RHOB, RLF, RNF111, RNF169, RNF2, RNF216, RNF220, RNF40, RNGTT, RNPEP, RPL10, RPL10A, RPL11, RPL13, RPL14, RPL15, RPL18, RPL18A, RPL24, RPL26, RPL3, RPL37A, RPL38, RPL5, RPL7A, RPL7L1, RPP30, RPS11, RPS14, RPS15, RPS15A, RPS16, RPS18, RPS23, RPS24, RPS3, RPS3A, RPS4X, RPS5, RPS7, RPS9, RREB1, RRP1B, RRP7A, RRP9, RRS1, RSBN1, RSBN1L, RSF1, RSL1D1, RSL24D1, RTEL1, RTF1, RUVBL1, RUVBL2, SAE1, SAFB, SAFB2, SALL3, SAMD11, SAMHD1, SAP130, SAP30, SAP30BP, SAP30L, SARNP, SART1, SATB2, SCML2, SEL1L2, SETDB1, SETX, SF3A1, SF3A2, SF3B1, SF3B6, SFPQ, SH3GLB1, SHMT1, SIMC1, SIN3A, SIRT1, SIX4, SKIL, SKP2, SLBP, SLC3A2, SLX4, SLX4IP, SMAD4, SMARCA4, SMARCA5, SMARCAD1, SMARCB1, SMARCC1, SMARCC2, SMARCD2, SMARCE1, SMC1A, SMC5, SMC6, SMCHD1, SNIP1, SNRNP200, SNRNP40, SNRPE, SNX3, SNX5, SOD1, SP1, SP3, SPATA24, SPEF2, SPEN, SPINDOC, SPRTN, SRBD1, SSRP1, STAMBP, STAT1, STIP1, SUCLA2, SUDS3, SULF1, SUMO1, SUMO2, SUMO3, SUMO4, SUPT16H, SUPT3H, SUZ12, SYMPK, TADA3, TAF3, TAF5, TAF6, TAMM41, TARS1, TCEAL9, TCERG1, TCF20, TDG, TDP2, TDRD15, TERF2IP, TET3, TFAP2A, TFAP2C, TFAP4, TFCP2L1, THAP5, THAP6, THOC1, THOC2, THOC3, THOC5, THRAP3, THUMPD2, TMEM168, TOE1, TOP1, TOP2A, TOP2B, TOPORS, TP53, TP53BP1, TP73, TRAF3IP3, TRAIP, TRIM24, TRIM27, TRIM28, TRIM32, TRIM33, TRIM35, TRIM37, TRIM41, TRMT112, TRPS1, TRRAP, TSEN34, TSNAX, TSPYL1, TTK, TXN, TXNIP, TXNRD1, TYMS, UBA2, UBE2I, UBE2O, UBTF, UBXN1, UBXN7, UFD1, UHRF1, UIMC1, USF1, USP1, USP22, USP28, USP37, USP39, USP7, UTP11, UTP14A, UTP18, UTP25, UTP3, UTP4, VCP, VHL, VIM, VPS50, VPS72, VRK1, WDHD1, WDR3, WDR36, WDR43, WDR5, WDR6, WDR64, WDR74, WDR75, WDR77, WIZ, WRN, WRNIP1, WT1, XBP1, XPC, XRCC1, XRCC5, XRCC6, XRN2, YEATS2, YWHAE, YY1, ZBTB1, ZBTB10, ZBTB12, ZBTB2, ZBTB20, ZBTB21, ZBTB25, ZBTB33, ZBTB34, ZBTB38, ZBTB4, ZBTB43, ZBTB44, ZBTB46, ZBTB7A, ZBTB8A, ZBTB9, ZC3H11A, ZCCHC12, ZEB1, ZEB2, ZFP1, ZFP62, ZFP69B, ZFPM1, ZIC2, ZIC3, ZKSCAN2, ZKSCAN3, ZMYM1, ZMYM2, ZMYM3, ZMYM4, ZMYM6, ZMYND11, ZMYND8, ZNF106, ZNF12, ZNF148, ZNF180, ZNF189, ZNF195, ZNF202, ZNF24, ZNF250, ZNF263, ZNF280C, ZNF280D, ZNF296, ZNF318, ZNF319, ZNF35, ZNF354A, ZNF354B, ZNF362, ZNF394, ZNF397, ZNF398, ZNF444, ZNF445, ZNF451, ZNF462, ZNF48, ZNF483, ZNF496, ZNF507, ZNF516, ZNF518A, ZNF521, ZNF567, ZNF592, ZNF609, ZNF618, ZNF621, ZNF629, ZNF644, ZNF646, ZNF664, ZNF711, ZNF724, ZNF746, ZNF770, ZNF784, ZNF800, ZNF827, ZNHIT6, ZSCAN23, ZSCAN25, ZSCAN26, ZSCAN31, ZZZ3

Column: ncomms14109-s5.xlsx-Identified_Ubi_Sites-Gene_Name
Caption: Supplementary Data 4Identification and Quantification summary for the MG132 kinetic
Genes (173): ALKBH2, AMOT, ANKS6, ANP32E, AP1G2, ARL8B, ARMC6, ATF4, ATXN3, AURKB, BAG6, BBS12, BIRC6, BRCC3, BSG, CA2, CDC20, CDC25A, CDC7, CDC73, CDK1, CDK9, CEP85L, CHPF, CLK1, CLK3, DDX5, DEGS1, DGKE, DHFR, DHX15, DNAAF5, DNTTIP2, DUSP11, EIF3E, EIF3I, ELF2, EML3, ERGIC2, ETNK1, EXOSC2, FADS2, FAF2, FAM120C, FANCA, FANCL, FARSA, FBL, GEMIN8, GNG8, GNL3L, GPATCH8, GRK6, GTF3C3, H2AX, HDAC1, HJURP, HNRNPA0, HNRNPC, HNRNPM, HOOK3, HSPA1A, IK, ILF2, KIAA1586, KIF21B, LAMB2, LRIF1, LRRC42, LSS, MAF, MBLAC2, MCM10, MCM7, MED23, MYC, NAE1, NBR1, NCAPG2, NCLN, NET1, NOC4L, NONO, NOP56, NOP58, NOVA2, NPM1, NUP107, NXF1, OGT, PCLO, PCNA, PFKL, PHF8, PIAS1, PIAS3, PIAS4, PML, POLD1, POLR2A, POLR3B, PRDM4, PRMT2IP, PSMC2, QTRT2, RACK1, RAD18, RBM23, RBM39, RDH11, REXO2, RICTOR, RIPK4, RNASEH2A, RNF216, RNF40, RPL11, RPL15, RPL27A, RPL3, RPL38, RPL5, RPS11, RPS16, RPS18, RPS7, RSF1, SAE1, SAMD11, SF3A2, SH3GL3, SKP2, SLC1A5, SLX9, SMARCAD1, SMPD4, SPRTN, SUMO1, SUMO2, SUMO3, TCEAL9, TMBIM6, TNKS, TOP1, TOPORS, TP53, TRIM23, TRIM27, TRIM28, TSPYL1, TTLL13, UIMC1, USP22, USP42, UTP11, WDR6, WIZ, WLS, WRNIP1, XIRP2, XRCC6, YIPF4, YY1, ZBTB33, ZMYM2, ZNF143, ZNF146, ZNF280C, ZNF326, ZNF451, ZNF644, ZNHIT6, ZSWIM9

Column: ncomms14109-s5.xlsx-Quantified_SUMO_Peptides-Gene_names
Caption: Supplementary Data 4Identification and Quantification summary for the MG132 kinetic
Genes (398): AAAS, ACIN1, ACTR2, ADSL, AKAP17A, ALKBH2, ANAPC5, ANP32E, ANXA5, APMAP, ARID3A, ARID5B, ARMC6, ASNS, ATF3, ATF4, ATRX, AURKB, B3GAT2, BARD1, BCL11A, BCL11B, BCL7A, BCLAF1, BCOR, BCORL1, BEND4, BOP1, BRAT1, BRD1, BRIX1, BRMS1L, BRPF1, BSG, BYSL, C3, C5orf24, CACTIN, CBS, CBX1, CBX4, CCAR1, CCNT1, CCT5, CDC20, CDC42BPA, CDC45, CDC7, CDC73, CDCA4, CDCA7, CDK1, CDK5, CDK9, CENPV, CEP95, CIAO1, CRH, CWF19L2, DAXX, DCAF13, DDX41, DDX5, DHFR, DKC1, DNA2, DPF1, DPF2, DPF3, DPY30, DRG1, DSN1, DTL, DUS3L, DUSP11, DYNC2H1, DYNLL1, E4F1, EHMT1, EIF3I, EIF3K, EIF4A1, ELF2, ENO1, ENTR1, EPC2, ERH, ESRRA, ETV3, EXOSC2, EXOSC9, FARSA, FBL, FBXL19, FIGNL1, FLYWCH1, FOXK2, FOXM1, GADD45A, GAPDH, GREB1L, GRK6, GSE1, GTF2H3, GTF2I, GTPBP4, H2AX, H2BC26, H4C1, HDAC2, HDGFL2, HELLS, HIPK1, HMBOX1, HMCES, HMG20B, HMGN5, HNRNPA0, HNRNPC, HNRNPD, HNRNPM, HOXA9, HPRT1, HSF1, HSF2, HSPA1A, HSPA8, HSPB1, IER2, IFT57, IK, ILF2, ING3, INTS10, IRS4, JUN, KDM1A, KDM4A, KDM4B, KDM4C, KDM5B, KHDRBS1, KIAA1586, KIAA1958, LENG8, LMNA, LRRC41, LRRC42, LRRC8B, LTAP1, LTV1, MACROH2A1, MACROH2A2, MAF, MATR3, MCM10, MCM4, MCM7, MECOM, MED27, MED6, MED8, MELK, METTL3, MID1IP1, MKI67, MLST8, MORC3, MRPL4, MRPS10, MSL2, MTBP, MTF2, MYBL2, MYC, NAA10, NAA20, NAB1, NDUFB10, NEIL3, NFATC2IP, NFIL3, NKAP, NKRF, NOL9, NONO, NOP56, NOP58, NOVA2, NPAS1, NPAT, NRIP1, NSMCE2, NXF1, OIP5, ORC1, ORC2, PARP1, PBRM1, PCGF1, PCGF3, PCNA, PELO, PFDN6, PFKM, PHF6, PHIP, PIAS1, PIAS2, PIAS3, PIAS4, PIM3, PML, PNN, POLD3, POLR2A, POLR3D, POP4, PPIL4, PPP2R1B, PRDM16, PRDM2, PRMT2IP, PRPF6, PSMB2, PSMC1, PSMC2, PSMD11, PSMD14, PSMD3, PSMD8, PSME3, QTRT2, RABGGTB, RACK1, RAD18, RAD51C, RAD54L2, RADX, RBBP8, RBM12, RBM39, RBM4, RBM6, RCC1, RCC2, RLF, RNF169, RNF216, RNF220, RNF40, RNGTT, RNPEP, RPL10, RPL11, RPL15, RPL18A, RPL24, RPL26, RPL3, RPL38, RPL5, RPP30, RPS11, RPS14, RPS15, RPS15A, RPS16, RPS18, RPS23, RPS24, RPS3, RPS3A, RPS4X, RPS5, RPS7, RPS9, RRP7A, RRP9, RSF1, RUVBL2, SAE1, SAFB2, SAMD11, SAMHD1, SAP130, SAP30BP, SAP30L, SARNP, SART1, SEL1L2, SETDB1, SETX, SIMC1, SKP2, SLC3A2, SLX4IP, SMARCA5, SMARCAD1, SMARCB1, SMARCC1, SMARCD2, SMC5, SNX3, SP1, SP3, SPRTN, SUMO1, SUMO2, SUMO3, SUPT3H, SYMPK, TADA3, TAMM41, TCEAL9, TDG, TERF2IP, TET3, TFAP2A, THAP5, THAP6, THOC1, THUMPD2, TOP2A, TOPORS, TP53, TP53BP1, TRIM24, TRIM27, TRIM28, TRIM32, TRIM33, TRIM35, TSEN34, TSPYL1, TXNIP, TXNRD1, UBA2, UBE2I, UBTF, UBXN1, UFD1, UHRF1, UIMC1, USP22, USP37, UTP11, UTP14A, UTP18, VCP, VPS72, VRK1, WDHD1, WDR3, WDR5, WDR6, WDR64, WDR74, WRN, WRNIP1, XBP1, XRCC6, XRN2, YY1, ZBTB12, ZBTB21, ZBTB33, ZBTB34, ZBTB4, ZBTB46, ZBTB8A, ZBTB9, ZC3H11A, ZCCHC12, ZFP1, ZMYM1, ZMYM4, ZMYND11, ZMYND8, ZNF106, ZNF12, ZNF148, ZNF180, ZNF189, ZNF195, ZNF24, ZNF280C, ZNF280D, ZNF362, ZNF397, ZNF451, ZNF567, ZNF646, ZNF784, ZNF800, ZNHIT6, ZSCAN26, ZZZ3

Column: ncomms14109-s5.xlsx-Quantified_Ubi_Peptides-Gene_names
Caption: Supplementary Data 4Identification and Quantification summary for the MG132 kinetic
Genes (52): ANP32E, ARMC6, CDC20, CDC73, DHX15, DUSP11, EIF3I, FANCL, GEMIN8, HDAC1, HNRNPC, HNRNPM, KIAA1586, LRIF1, LRRC42, MCM7, MYC, NCAPG2, NET1, NOC4L, NONO, NOVA2, NUP107, PHF8, PIAS1, PIAS3, PML, PRMT2IP, PSMC2, QTRT2, RACK1, RAD18, RDH11, RNF216, RNF40, RPL3, RPS11, RPS18, SLX9, SMARCAD1, SPRTN, SUMO1, SUMO2, SUMO3, TOP1, TOPORS, TP53, USP22, UTP11, XRCC6, ZNF280C, ZNHIT6

Column: ncomms14109-s4.xlsx-Multiply_Modified_Peptides-Gene_Names
Caption: Supplementary Data 3List of identified multiply modified peptides
Genes (145): ALX1, ARHGEF4, ATF6, ATRIP, ATRX, AURKB, BCLAF1, BCOR, BNC2, BRD4, CACTIN, CAPZA2, CASP8AP2, CBX1, CBX4, CDC73, CDK1, CHD9, CLSPN, COA1, CRH, DDX47, DHFR, DYNC2H1, EAF1, EIF4A1, ELF4, ENO1, ETV3, ETV6, FOXC1, FOXK2, GLS2, GTF2I, GTF2IRD1, HDAC1, HMCES, HMGXB3, HNRNPLL, HNRNPM, HOXB9, HSF1, HSF2, IFNE, IFT38, ILF2, INTS12, JUN, KAT5, KDM2B, KDM5C, KPLCE, LRRIQ1, LRWD1, MBIP, MC2R, MCM10, MCM7, MCM9, MECOM, MGA, MRPS10, MSX1, MYB, MYC, MYSM1, NCAPH2, NCOA2, NEIL3, NFATC2IP, NFRKB, NHP2, NONO, NOP58, NRIP1, NUMA1, PAF1, PES1, PHC1, PHF8, PIAS1, POLR3E, PPARG, PPP2R1B, PRDM16, PSMA3, PYCR2, RAB17, RAD18, RNF169, RPL14, RPL38, RPS11, RPS3, RPS5, RSF1, RUFY2, SATB2, SCAF11, SCAND1, SCML2, SETDB1, SLU7, SLX9, SMARCAD1, SNIP1, SP3, SPRTN, SRSF3, SUCLA2, SUMO1, SUMO2, SUMO3, SUPT7L, TERF2, TOP2A, TP53, TP53BP1, TP73, TRAIP, TRIM28, TRIM33, TTK, UBXN7, UIMC1, USP8, UTP11, VCP, WIZ, YEATS2, ZBTB1, ZBTB2, ZBTB21, ZBTB3, ZBTB33, ZBTB46, ZC3H11A, ZMYM2, ZNF24, ZNF280C, ZNF394, ZNF451, ZNF618, ZNF827, ZNHIT6
